Paper: PMC13733319
Gene lists read by software from the paper's tables and supplementary files (Rummagene). Names were converted to human gene symbols, whatever the organism studied; row order is not kept.

Column: mmc1.pdf-5-Unnamed_0
Genes (5): EPCAM, CD81, CD9, CD63, TSG101
